Paper: PMC12905343
Source: Rummagene, which extracts columns of genes from supplementary tables. Genes are given as human symbols even where the study used another organism, and not in the table's order.

Column: 42003_2026_9523_MOESM3_ESM.xlsx-Supplementary_Data_4-Supplementary_Data_4_The_convergent_positively_selected_genes_CPSGs_detected_among_Camelus_and_Hippotraginae_lineages
Genes (517): DEAF1 PRR12 PRKAA2 CACNA2D2 RFLNA CRACDL KIFC3 INA EDEM1 MYPOP GAK TMEM132C SMARCC2 HSD11B1 FADD GCLM ARHGAP29 M1AP BHLHE41 HOXA13 FAM162B NUDT14 ZBED1 MYCL DPH3 CRLS1 KDM7A RBM10 VWC2 SPSB4 KCNQ3 CBX4 UCK1 CCDC61 GALNT9 GALR3 PIK3R4 GLUD1 LRFN1 TNNI2 GSK3A PDSS1 PALLD GAB3 HABP4 TTC39C ANKRD60 KBTBD13 ABCB10 TNFSF11 ZAR1 ESYT2 NPBWR1 CLCF1 NANOS1 CCM2L FOXL2 TSLIG3B CRTC3 ACAD9 CABLES1 SOX10 TPGS2 SKI IRX3 TCFL5 ZNF276 ANKRD9 LEMD2 SORT1 OCRL KCNQ4 GUCY1A2 VPS9D1 SACS CELF6 HJV ASMTL RAB12 TBX2 PANX2 YY1 AKAP17A LRRN4 TSEN15 BPNT2 RALBP1 KCNS1 TCF20 PHETA1 GDF6 RIN2 TMEM240 IPO9 SCUBE1 PXN GXYLT1 TMEM132D CLDN10 VCPIP1 GDF10 DUSP8 NKD2 ARHGAP39 SLC2A13 CEP162 SULT4A1 MAP4K1 TCF7L1 VWA1 DACT3 GPD1L CPOX PTCH1 ALG9 PPP1R12B TRIM28 SLC7A5 DACT1 MRE11 SACK1F EGLN1 NKAP SORCS2 SLC35D2 POU4F2 BCL11B BAIAP2L2 VSTM2B ARHGAP27 PDCD7 HACD1 NTRK3 TMPO DENND11 PAPPA MYT1L EGFL7 TPO MAGEF1 ARSL USF2 CCKBR ALDH2 ZNRF2 PTGDR2 TCF7L2 POMGNT2 MEX3C RRAS2 BEND7 CLPTM1 WTIP ANO1 CNNM3 SALL3 LANCL2 MXI1 EEFSEC CAND2 AFG3L2 SHANK3 KCNQ1 CALHM6 SLC24A3 ECI2 SNX19 SLC2A4RG ABHD12 ZNF605 PBX1 MECP2 TULP4 PTGER4 GRK3 DOCK1 DNLZ NISCH TAP1 DIPK1C CYP26B1 RAX ACKR5 COL6A1 IGFBP3 GDF11 KCNQ2 CPEB3 DPY19L1 TGFBR2 ZNF746 PRKD1 KLHL42 IKZF1 SH3PXD2B CKAP4 CCDC170 TFAP2A RALGAPA2 RNPEP TBC1D8 GLRX3 NET1 FOXO6 DRD4 GALNT12 HEPACAM MARCKS HOXA4 EPM2A KMT2A LRP1 EMC10 MMP11 B4GALNT3 SRSF9 SMARCC1 WIPF3 EPHX4 YRDC TRPV4 CSMD2 ZBTB42 GREB1L PPP1R12C RRAGC NECAB2 RB1CC1 ZFYVE21 PRPF40B RTN4R GLG1 FIZ1 TDG ATRNL1 CLIC6 MBP ME1 SOWAHC KLHL25 SHC3 RSAD2 CYS1 TIAM2 ZBTB7C ANO10 ADCY5 RELB WASF3 DUSP16 ZBTB12 GPSM1 GCSAM PPP1R14A CHST7 BFSP1 MTCL1 ASB18 NCK2 GAREM1 GIGYF2 BTBD6 CABP1 EP400 PLEKHA7 PLEKHG5 TDRD3 GLP1R HDHD5 A1CF LEMD3 TET3 EIF2AK4 CASD1 SCRT2 ZNF792 SLC6A8 RTN4RL2 BRF1 GATA4 SCYL3 SKOR1 UHMK1 ZDHHC20 SCRT1 LTBP1 SIRT1 RPSA CRB2 ASPNAT TMEM64 ZNF423 GPLD1 PDZRN4 PDK3 ZBTB22 MAFF IRF2BP2 MOV10L1 BHLHA9 VGLL2 GATA6 DENND5B KMT5A NPDC1 RAVER2 OSBPL10 SMAD7 SKOR2 SCX LRIG3 DAB2IP ZMIZ1 INPP5D SHANK1 ZNF775 PABPN1 SHANK2 ZPBP ABI3BP ANKRD53 CKB HPN MRGBP MYCN SLC22A3 ELFN2 PAEP TEAD4 TMEM201 TPD52L2 PDE8A MVB12B IMPDH1 TOX3 STK17A SOX18 LRRC4C ZNF831 SPIRE1 HHIPL1 HOXA11 NEURL1B BOP1 MDN1 ASTN2 DEPTOR SLC15A4 MCUR1 DTX1 TUBB3 TERT MEX3A LAMA5 FGF23 RPN1 PTPN9 CHSY1 NRG3 MAPK14 PTOV1 ZNF521 CYP21A2 XPO4 EPC1 NYX FOXF2 AEBP2 TPRG1L LANCL3 OTUD1 APCS ABTB1 SHISA6 TMEM131L DUSP22 GALNT2 SLC8A2 SEMA4D FBRSL1 ARL8A DYRK1A AMFR ASAP2 MORC4 KLF14 NOVA2 RNF215 DONSON SEH1L SPAG1 GPR27 ATP2B4 DGKQ ZFAND1 ANGPTL2 DIAPH2 DCP1B RNF169 HLCS MAP7D1 KIF26B ZNF219 ZSWIM5 TTYH1 LPCAT4 ALPK2 PTPRT MTMR1 PLCB2 DSCAML1 TTC9 TDRD6 CCDC92 IRAK3 CRYBG3 PTPRE RAPGEF5 ABHD16B FRRS1L IER5L JPH1 NSMCE4A CELSR3 SLC35A3 PLCL2 SERP2 MCU TDRD9 CHST13 MLXIP COL6A2 GNAQ CRTC2 GPR62 VPS37B CHADL BUD13 PHLPP2 ANKRD65 LGR4 RBMXL2 XKR4 TEAD1 DNAAF11 PCSK6 ANKRD13C TAF4 FNDC10 SEPTIN10 CALB2 RYK ECHDC3 POLR2F MAP3K1 NALF2 PTDSS2 SAPCD2 ZNF511 CERK TPP2 GFI1 DLX6 C2CD2 COL5A1 PARP12 ENTREP2 YBX3 DPP6 TMEM145 KLHDC10 DPYD GARNL3 CST3 IRX1 ATXN1 EVX1 GP9 GPR153 SECISBP2 TSPAN9 AVEN GTSE1 DMWD NELFCD VAC14 GRIN2D VAPB GRIK4 GLT1D1 MYH7 PARD3 ATXN10 TENT4B SELENOO ADAMTS13 ATP10A APBA2 SMTNL2 NUDT19 TYRO3 TRIM71 PAX2 ARHGAP23 SH2B3 WFDC1 FRMD4A GJD4 CHRNA10 TTPA GSC2 AGAP1 CRTAM NPHP3 ZNF787 ZMIZ2 PROK2

Column: 42003_2026_9523_MOESM3_ESM.xlsx-Supplementary_Data_4-Unnamed_1
Genes (533): MAP3K1 HEPACAM COL6A1 KCNQ4 LPCAT4 NKD2 NUDT14 HACD1 RTN4R SHC3 DACT3 CAND2 POU4F2 TOX3 CELF6 SMARCC2 AGAP1 SMTNL2 IGFBP3 SPAG1 CRTAM TIAM2 DRD4 CHRNA10 SEH1L BFSP1 MBP INA PCSK6 TMEM64 PHLPP2 KDM7A PLCB2 C1orf198 MAP7D1 FRRS1L ATP2B4 OTUD1 CLIC6 RBMXL2 ZNF775 HOXA13 ACAD9 PTGER4 WASF3 RELB ZFAND1 NISCH GARNL3 ECHDC3 DNAAF9 MEX3C INPP5D ANKRD9 PDK3 TTC39C SACS ATXN1 EEFSEC ILRUN RB1CC1 BPNT2 EIF2AK4 CST3 IRF2BP2 PDCD7 IRX3 MXI1 KCNQ1 SKOR2 GPSM1 M1AP TRIM71 PLEKHA7 RPSA ESYT2 DGKQ A1CF KLF14 CLDN10 IPO9 VAC14 ARHGAP27 ASAP2 TNNI2 TBX2 SOX10 MAFF BHLHA9 RFLNA DLX6 ABCB10 HOXA11 RRAS2 PBX1 CCDC170 PABPN1 DEAF1 GDF11 RBM10 GDF6 LEMD2 NYX PIK3R4 BOP1 MTMR1 ADAMTS13 ZBTB12 FNDC10 MDN1 NLRP7 DNLZ GLT1D1 CRACDL TDG OCRL DOCK1 ZNF792 SLC2A13 YRDC STK17A DUSP22 UHMK1 KMT2A GAB3 PRKAA2 C12orf56 TDRD6 PRR12 RYK MCUR1 VSTM2B FIZ1 TAF4 GPD1L LRIG3 MRE11 SLC24A3 AKAP17A DUSP8 ARL8A DENND5B HABP4 ABHD16B WTIP TMEM145 PAX2 BCL11B TCF7L1 DENND11 SECISBP2 DPYD SCUBE1 XPO4 MYCN ELFN2 TPGS2 MTCL1 GSC2 PTPN9 MECP2 COL6A2 DIAPH2 CACNA2D2 GFI1 SCRT2 NTRK3 CYP21A2 GAK ZPBP TDRD9 RAX YY1 DMWD TPO BHLHE41 SKI TEAD4 DIPK1C ARHGAP39 NOVA2 MAGEF1 CHADL TCFL5 CABLES1 KIF26B RSAD2 PPP1R12C ZSWIM5 BEND7 SKOR1 SLC6A8 CALHM6 KBTBD13 PLEKHG5 PAPPA MMP11 ZNRF2 NEURL1B NALF2 RTN4RL2 GSK3A ANKRD13C ATXN10 TFAP2A ZNF787 NPBWR1 GPR153 DACT1 SLC15A4 GLG1 USF2 GALNT2 GALR3 ASTN2 LRP1 SHISA6 AMFR MEX3A VWC2 CLCF1 TMEM132C NCK2 IRAK3 VCPIP1 NET1 PANX2 FOXF2 EPM2A CRTC3 TBC1D8 KIFC3 SH3PXD2B DCP1B VWA1 TSPAN9 LEMD3 HDHD5 PTDSS2 SOWAHC GATA6 ASPNAT PDSS1 ZAR1 TULP4 NPDC1 DPY19L1 GCLM CNNM3 TMPO RPN1 KCNS1 SLC2A4RG MAP4K1 GREB1L CASD1 CELSR3 CRLS1 ABHD12 H2BC12 HSD11B1 PARP12 MMP23B MYT1L MOV10L1 NANOS1 SNX19 SALL3 ME1 ATRNL1 CCDC92 DPP6 ARHGAP23 SLC7A5 AEBP2 COL5A1 NKAP SCYL3 VGLL2 SLC35D2 EGLN1 SPSB4 LANCL3 CCDC61 GRIN2D POLR2F ANKRD53 SLC8A2 EPC1 LRRC4C PLCL2 ASB18 ANKRD60 EGFL7 TTYH1 YBX3 GP9 MLXIP RNF169 GUCY1A2 GRK3 FGF23 CTU1 MORC4 SMAD7 LRRN4 RAVER2 TTPA SHANK1 SLC35A3 PALLD GCSAM HOXA4 KLHDC10 CERK DNAAF11 SULT4A1 C2CD2 HLCS ZBTB42 FOXO6 TMEM240 TMEM132D KCNQ2 PDE8A GLRX3 ANO1 PTOV1 TSEN15 DSCAML1 ZBED1 NUDT19 SLC22A3 GIGYF2 TMDD1 ZNF521 ADCY5 EP400 MCU ARSL ANKRD65 MYH7 TYRO3 PPP1R14A CHSY1 KCNQ3 DPH3 ECI2 GTSE1 VPS37B ZNF423 C2CD4A ZFYVE21 ABTB1 ATP10A PROK2 CCKBR SHANK3 SCRT1 CALB2 BRF1 MYPOP PHETA1 SELENOO MAPK14 CYS1 SACK1F BUD13 ZNF415 SEPTIN10 IMPDH1 ALG9 TRPV4 CHST13 ARHGAP29 GNAQ SRSF9 POMGNT2 GLP1R SEMA4D MARCKS ZNF831 LTBP1 DONSON SIRT1 PTPRT CRTC2 IER5L ZMIZ1 SH2B3 SET CRB2 MRGBP EDEM1 EPHX4 DTX1 VPS9D1 CABP1 CRYBG3 CSMD2 FOXL2 SOX18 DAB2IP DUSP16 TPD52L2 FBRSL1 HJV TENT4B LAMA5 TCF7L2 CLPTM1 EMC10 KMT5A ALPK2 SMARCC1 CHST7 SORCS2 SHANK2 IRX1 TERT LRFN1 TTC9 CEP162 ZBTB7C TSLIG3B ENTREP2 OSBPL10 NELFCD GATA4 FRMD4A PAEP DEPTOR GALNT12 PARD3 GPR27 PDZRN4 SCX ABI3BP WFDC1 UCK1 ALDH2 GALNT9 BAIAP2L2 CKAP4 CPEB3 LANCL2 WIPF3 NRG3 TAP1 RIN2 CYP26B1 SAPCD2 MYCL PTCH1 FADD CKB ZNF605 GAREM1 GLUD1 NPHP3 SLC7A3 BTBD6 EVX1 KLHL42 PTPRE SERP2 MVB12B B4GALNT3 ACKR5 PTGDR2 DYRK1A APBA2 ZNF511 RALGAPA2 GXYLT1 TGFBR2 APCS TDRD3 TRIM28 C2orf68 PRKD1 C10orf88 CBX4 RNPEP PXN JPH1 GRIK4 ANO10 TMEM201 GPR62 HHIPL1 AVEN TEAD1 ANGPTL2 ZNF219 SPIRE1 CCM2L TCF20 LGR4 HPN FAM162B PPP1R12B ZDHHC20 ZBTB22 GPLD1 RRAGC PRPF40B RAB12 XKR4 TUBB3 RALBP1 VAPB ASMTL ZMIZ2 GJD4 GDF10 CPOX TMEM131L KLHL25 C7orf57 SORT1 TPP2 ZNF746 TNFSF11 ZNF276 NSMCE4A RNF215 TPRG1L RAPGEF5 AFG3L2 IKZF1 NECAB2 TET3

Column: 42003_2026_9523_MOESM3_ESM.xlsx-Supplementary_Data_6-Unnamed_2
Genes (291): KCP LIPM PROX2 CA12 PHLPP1 CD276 SLCO1B3 EEPD1 WDR62 APPL2 PATJ FGD4 TTC29 GON4L FFAR1 CARNS1 WDR3 MPDZ EML6 CFAP263 AGK TERF2 LPP ADAT2 NTNG2 ALS2CL TMEM187 MGARP FUT7 SLC5A8 ZNF7 FCRL5 GRIN2B COL4A5 PCNT MGA MVK GGTA1 SH3D19 SLC35D2 ACOT13 C4BPB TAX1BP1 HAUS1 INSYN2A SSH1 OAZ3 SPO11 NR2E3 CCDC191 VASH1 ASPDH TMOD4 NOL6 B4GALNT3 HSBP1L1 PARPBP TMEM135 LPCAT3 TESK1 PAPPA2 HFE ADM2 SVIL MTX3 B3GAT3 DYNC1LI1 GCC1 APAF1 PEX7 SMPDL3A ANTXRL TXLNG GFM1 PLCH1 BRCA2 NPC1L1 KARS1 ASMT SLC22A1 DTL AHCTF1 GYS2 ZNF516 BCL2L10 BORA SYMPK NOL9 FETUB MEGF6 STRA6 BTBD7 MCM2 CRB1 CLEC9A ABCB4 FOXH1 NHSL2 AQP5 RIPOR1 TMEM62 NRCAM OGG1 GJB6 B3GNT8 TAF4B ZNF180 SLC17A3 BRAP TEDDM1 AIFM3 VPS13D CLSPN ATP1A4 WDR11 ZBTB25 SALL1 DDX56 SYT13 COL13A1 CABP5 DZIP1 KLHL31 EXOC3L2 NOP2 NARS1 SPEN CIT CCDC17 BCAM TBC1D2 TMEM86A NCAPG2 TAL2 AP4B1 OLFM4 TAF5L RIPK4 DPH7 DCHS1 SLC1A3 SEMA4B ANKRD26 TRAF3IP3 LAMA5 PRR12 KRTAP7-1 RAG1 CDHR3 HKDC1 APP ARFGEF2 SHC1 KIFC1 GARIN1B PLEKHA7 SCNN1A TRMT1L SLIT1 ZNF623 REV1 EEF1AKMT2 SPATS2 PPP1R12B PITPNM1 CC2D2B ARID2 KHDRBS2 HECTD4 TRIT1 CRTAC1 SYCP2L COMMD7 GPR33 RAB3GAP2 TMEM86B ENKUR FCHSD2 HHIP SUCO AMPD3 OMA1 FCRLA LYSMD4 TAF1A GPATCH1 GABRD POLR1C CRACR2A ZNF438 ASH1L LDLRAD1 GAB1 GGCX CDH5 WWP1 TCERG1L MNS1 ENO4 POMT2 VWA7 FHAD1 FCRL6 GSE1 GTSE1 LAMA4 STAB1 PNMA6E PNMA8A ENTPD6 CDCP1 LRRC56 TMCC3 EXOC6 RECQL OPHN1 TTC12 SLC35E4 NID2 GATA5 DYNC1H1 PHF20L1 UBAP1L SERPINE3 RGL1 DNTT IKBKE TGFBR3 PRIM2 PRMT5 TXLNB ZNF462 SH2D1B PRF1 PI4KB RELN RB1 METTL18 LRIG3 SETX INSIG1 MAGI1 KIAA1217 PYM1 OLAH HERPUD1 ADGRG7 POLG PSME3IP1 RBM46 RAB27A NCKAP5L CUX2 ECI2 BAIAP2L2 SLC5A7 ELP2 WASF3 PMEL PPRC1 CYP24A1 CAMKV KLRG1 SLC17A8 MAMLD1 TCN1 RNASEL TMEM255B CPM MAP7D1 FUCA2 RASAL2 ANPEP TMEM59 CFAP43 DIP2A TNFRSF21 NUP205 SCCPDH DNAH10 ETFA LRTM3 PRDM16 ARHGAP32 PSTPIP1 PNPLA7 SLC52A3 UBE3C BUD13 MUC19 MMP17

Column: 42003_2026_9523_MOESM3_ESM.xlsx-Supplementary_Data_6-Unnamed_4
Genes (308): GON4L DNTT CDH5 CYP2A13 EXOC6 C1orf167 ADAT2 SPO11 DDX56 APPL2 SH2D1B DYNC1H1 TMCC3 ARID2 MPDZ VPS13D OLFM4 CLEC9A SUCO TRIT1 RASAL2 ASMT WDR11 DYNC1LI1 TESK1 NARS1 TGFBR3 ENO4 PRR12 HERPUD1 PRF1 KIAA1217 ARFGEF2 KIFC1 SYCP2L OMA1 WDR87 CA12 LRRC56 KLRG1 FETUB GPATCH1 PEX7 MVK NID2 CRTAC1 FOXH1 B4GALNT3 RIPOR1 NRCAM FCHSD2 BUD13 LIPM SH3D19 TXLNB ASPDH ZNF438 AGK HIRA CLSPN PROX2 MEGF6 CDHR3 CACNA1I FUCA2 COL13A1 GSE1 BCL2L10 KHDRBS2 MCM2 C4BPB TMEM255B CYP24A1 GAB1 TTC29 PLEKHA7 DIP2A SYMPK KLHL31 KRT81 ECI2 HSBP1L1 KCP PCNT PPRC1 LAMA4 GATA5 NPC1L1 FMO3 WDR62 MNS1 RELN UBE3C SALL1 STRA6 POLG FUT7 TAF1A KARS1 CPM CRACR2A SLC35D2 ENKUR FFAR1 TEDDM1 KRTAP13-2 AMPD3 HFE TMOD4 GABRD SCNN1A SLC52A3 PMEL SEMA4B TBC1D2 RAG1 BCAM SETX LPCAT3 ADGRG7 PSME3IP1 BRCA2 COL4A5 LYSMD4 INSIG1 CCDC17 TXLNG PI4KB RAB3GAP2 SLCO1B3 CFAP263 LPP RIPK4 CLEC1B GRIN2B EEPD1 CAMKV LDLRAD1 PITPNM1 MTX3 TMEM62 PLCH1 NHSL2 OPHN1 PPP1R12B MAGI1 SLC22A1 B3GNT8 ZNF623 ENTPD6 PSTPIP1 SLC17A3 MAP7D1 RNASEL IKBKE CC2D2B ZNF462 GLT6D1 TCERG1L ZNF805 PNPLA7 SPATS2 GGCX TMEM187 HHIP MGARP RBM46 TF EML6 ASH1L CUX2 WASF3 PRMT5 GARIN1B DPH7 BORA LAMA5 EEF1AKMT2 BRAP TAF5L TRAF3IP3 ACOT13 BNIP5 PYM1 NCKAP5L C1orf216 FCRLA C12orf42 SLC5A8 ARHGAP32 TTC12 ADM2 TNFRSF21 ZNF7 PRDM16 UBAP1L SVIL ETFA PNMA8A SPEN SLC1A3 CLXN INSYN2A VASH1 AHCTF1 ANPEP SLC17A8 MMP17 TAF4B RECQL HKDC1 MUC19 PHF20L1 TRMT1L OLAH ATP1A4 TERF2 ABCB4 CCDC191 NR2E3 GPR33 GPR15LG COMMD7 TAL2 B3GAT3 APAF1 PATJ PARPBP LRIG3 DTL FGD4 ALS2CL AQP5 OAZ3 GFM1 REV1 DZIP1 FCRL6 EXOC3L2 BTBD7 CFAP68 NOL9 AIFM3 ZNF180 GTSE1 PRIM2 TMEM135 MAMLD1 ELP2 FHAD1 ANTXRL ANKRD26 WWP1 SLIT1 NCAPG2 NUP205 TMEM86B NOP2 RB1 RAB27A SCCPDH SLC5A7 OGG1 MGA CD276 TMEM59 TCN1 POMT2 DNAH10 GCC1 CFAP43 AP4B1 C1orf74 PHLPP1 SLC35E4 ZNF516 HECTD4 ZBTB25 STAB1 DCHS1 CDCP1 CARNS1 BAIAP2L2 POLR1C SYT13 FCRL5 HAUS1 SMPDL3A CIT VWA7 NTNG2 GJB6 SERPINE3 CABP5 SSH1 TAX1BP1 RGL1 TMEM86A CRB1 SHC1 GYS2 KRTAP7-1 METTL18 NOL6 APP WDR3 PAPPA2 LRTM3

Column: 42003_2026_9523_MOESM3_ESM.xlsx-Supplementary_Data_7-Supplementary_Data_7_The_positive_selected_sites_of_convergent_genes_calculated_by_MEME
Genes (155): PROX2 LIPM PSMB2 SUCO LAMA4 ASB12 PPP1R12B FCHSD2 WDR11 BTBD7 LDLRAD1 WDR3 PRIM2 WDR62 GTSE1 FCRL6 AP4B1 POLG LAMA5 NCDN TCN1 PNMA6E CFAP263 CLSPN CDHR3 ZC3H12B ARID2 DNAH10 DIP2A MNS1 MEGF6 KDSR KLRG1 SERPINE3 TXLNG ADGRG7 NCAPG2 HHIP CCDC17 CARNS1 B3GAT3 PLEKHA7 PRF1 FHAD1 GATA5 GCC1 ECI2 NID2 PMEL OGG1 CA12 WWP1 DDX56 MGA TMEM51 RB1 GYS2 COL4A5 ASPDH MCM2 VPS4B PHLPP1 BRAP OLFM4 LPCAT3 CLEC9A TAL2 SLC5A7 RAB27A TMEM135 ADAT2 SLC1A3 PSME3IP1 BAIAP2L2 DPH7 ABCB4 SHC1 TMEM255B CRB1 KRTAP7-1 RELN MAP7D1 SLC35E4 FCRLA GABRD SMPDL3A PI4KB CFAP43 EML6 FUCA2 SPEN PAPPA2 TGFBR3 TTC12 TCERG1L LYSMD4 PNMA8A NOL6 CRACR2A ANKRD26 SLC52A3 BCL2 RASAL2 AMPD3 BUD13 MGARP PRDM16 AHCTF1 ENO4 MVK ETFA FFAR1 COMMD7 SLC17A8 FOXH1 NTNG2 SLC22A1 SLC35D2 HECTD4 RIPOR1 SYCP2L INSIG1 DCHS1 CCDC191 BCL2L10 BORA KAZN TEDDM1 ZNF180 TFAP2E ARHGAP32 NOL9 NR2E3 B3GNT8 RAG1 ZNF462 MAGI1 CDCP1 PNPLA7 NPC1L1 TNFRSF21 METTL18 ALS2CL OLAH RGL1 NHSL2 PHF20L1 ATP1A4 SVIL TMCC3 MMP17 LHFPL3 FUT7 CUX2 DYNC1H1
